Gene lists read by software from the paper's tables and supplementary files (Rummagene). Names were converted to human gene symbols, whatever the organism studied; row order is not kept.

Genes (20): MLPH, SYNPR, TYRP1, SOX10, CRP, DCT, TRPM1, PSCA, PMEL, SLC45A2, SLC6A15, EOMES, TYR, PCDH10, TUBB3, GPNMB, SLC38A11, MLANA, OCA2, SLC24A5
Column: animals-16-00252.nxml-Table_1-Gene_Name

Paper: PMC12837500
